Source: Rummagene, which extracts columns of genes from supplementary tables. Genes are given as human symbols even where the study used another organism, and not in the table's order.

Genes (10): SOX9, COL2A1, SMAD3, RPS27A, TBP, COL10A1, ACAN, RUNX2, SMAD4, SMAD2
Column: srep43164.nxml--Gene
Caption: StepOnePlus™ System using SYBR Green Master mix (Applied Biosystems) and the primers listed in **Table 1**  List of primers used for RT-qPCRRPS27ATBPSMAD2SMAD3SMAD4ACANCOL2A1SOX9COL10A1RUNX2

Paper: PMC5327413
